Paper: PMC12549270
Source: Rummagene, which extracts columns of genes from supplementary tables. Genes are given as human symbols even where the study used another organism, and not in the table's order.

Column: DataSheet3.xlsx-Total_identified_proteins-Gene_Name
Genes (396): ZEB2, HNRNPK, TUBA1B, COL6A3, PEPD, APOM, PEBP1, CFH, F12, SERPINA5, HNRNPF, A1BG, CLEC3B, BTD, KRTDAP, CRP, MPO, PLAAT3, DBH, CCDC6, ATP5F1B, FUCA2, AZGP1, PROS1, MMRN2, SDF4, C4BPB, C4A, PKM, CETP, DNAAF2, LBP, C1QB, EME1, PVR, GSTA2, SELL, AFM, SERPINA10, ACP3, HSPA5, TSKU, TMSB4X, PSAP, UBA1, HSP90AA1, H2BC13, SERPIND1, TLN1, VIM, C8B, IDH1, HP, PAM, PRG4, ISLR, NPTX2, LAMC1, CRTAC1, SPARCL1, C1QA, ORM1, CFP, ANG, CTBS, ECM1, APOF, COL1A2, FSCN1, HNRNPU, GC, HNRNPA1, NTS, LCN2, TFRC, C1QBP, PDE4DIP, CPN2, C4B, SCUBE1, SERPINE1, GNMT, PON3, PON1, NRAP, STOM, VASN, PRAP1, INHBA, MASP2, C3, PI16, PFN1, B2M, RBP4, EEF1A1, PLTP, ALDH2, CKB, CPS1, EML5, C4BPA, LCP1, GPLD1, IGFBP6, RYR2, APP, EXTL2, KLKB1, CALM3, CPB2, PRDX6, IL6ST, SERPINA4, CFL1, SRGN, PGK1, S100A8, FGG, ITIH1, LGALS1, HSPD1, ATP6AP2, GOT1, PRDX2, HBA1, APOD, SEMA3F, CDH5, LYVE1, COL4A2, F9, HABP2, NUCB1, ITIH3, TEX12, FCGR3B, SERPINA3, TTN, CD44, ACTA1, VTN, FST, HSPA8, TOR3A, ABCA13, SERPINF2, PPBP, LRG1, SAA1, HBD, INTS1, CFD, QSOX1, COL15A1, ENPP2, C6, ALDOA, ICAM2, APCS, LAMB2, HNRNPA2B1, B3GNT2, RPLP1, EEF1B2, HBG2, COL6A1, ITIH4, COMP, F13A1, F2, B4GALT1, IGFBP4, HSP90AB1, CD5L, APOA1, KNG1, FETUB, GPI, MINPP1, GIT2, IGFALS, YWHAE, FREM2, AREG, HMGCS2, CFI, COL18A1, P4HB, SURF1, PROZ, CRISP3, EEF2, APOA4, CTSD, ERN1, VNN1, APOC2, AHSG, TNFAIP6, C8A, BASP1, H2AC14, ACTG1, PGAM2, PPFIA2, QPCT, PPIA, LRRC7, AOC3, LAMA1, CA1, ATRN, APOL1, BCHE, MED30, ADIPOQ, A2M, INHA, SERPINC1, TTC5, SLC3A2, MAN1A1, ANPEP, TTR, YME1L1, PTPRJ, FAH, ROBO4, C1R, ZNF587B, IGFBP7, SERPINE2, COL4A1, BLK, MFSD1, APMAP, LEMD2, IGFBP3, FGB, RAB1B, CCT2, IGFBP2, CDH2, FGA, ACTB, GPC6, LDHB, PSMB1, WFDC2, JCHAIN, SAA4, C8G, MBD1, DSG2, APOA5, AHCY, APOB, HBB, OAF, PRDX1, RARRES2, TF, APOC1, AKAP9, GSR, C1S, APOH, PCOLCE, FBN1, F7, SERPINF1, RNH1, C2, MDH1, C1RL, LUM, CNDP1, F5, SPON1, LPL, RBP1, SFMBT2, TIMP1, THBS4, KIF5C, ENO1, CP, F10, AMBP, S100A9, LOC102724971, C5, MST1, FGFR1, EFCAB6, SERPINA7, PCNA, CD14, SOD3, MID2, PLOD1, SPARC, ORM2, TNXB, AGT, ACP7, MMP2, C1orf87, CFB, SERPING1, FBLN1, LPA, CLU, C7, GNPTG, IGF2, NRP1, FCN3, LCAT, NUCLEOLIN, EFEMP1, NPM1, FCGBP, VWF, COL3A1, CRNN, TCP1, PGLYRP2, APOE, APOC3, INHBC, SERPINA6, HYOU1, CPN1, ITIH2, LTF, MBL2, FSTL1, PF4, GPX3, FGL2, CFHR5, SERPINA1, ACAN, HPR, HRG, F11, F13B, CHGB, SRPX, RPL17, FKBP11, RPS16, APOA2, COL1A1, CUTA, VCAM1, FN1, TGFBI, PLG, ANKRD28, SOD1, GAPDH, ALDOB, COL4A6, OLFM1, GGH, SBSN, C9, TPI1, CFHR1, SHBG, CFHR2, PZP, SELENOP, TUBB4B, LGALS3BP, PLXDC2, GSN, IGLL1, HSPG2, ZNF749, RPL5, PCYOX1, VCAN, CLSTN1, HGFAC, CST3, PROC, C1QC, PTGDS, LDHA, HPX, H4C1, SLPI

Column: DataSheet3.xlsx-AMA-QZYSD_vs_YMA-Gene_Name
Genes (191): LGALS3BP, ICAM2, MST1, LCN2, C7, TGFBI, SERPINA5, ACTA1, CD14, TOR3A, GAPDH, FREM2, LGALS1, CFI, AZGP1, TF, C4BPA, SRGN, C4B, ITIH1, GGH, VTN, CST3, FGG, GC, PROC, GSN, ITIH4, APOM, FN1, ANG, CPB2, CFB, THBS4, HPX, CFD, APOL1, FGA, F13B, CD5L, KLKB1, APOA1, APCS, ATRN, C6, COL6A1, CFHR1, APOA2, COL1A1, COL1A2, C8G, BCHE, TNFAIP6, ITIH3, SERPING1, APOD, SERPINA3, C9, SERPINA4, C1RL, A2M, SERPINA10, SELL, C1QA, SERPINA7, FCGR3B, C4A, PGLYRP2, HBA1, SERPIND1, HRG, PAM, AFM, PON1, HP, RARRES2, SERPINC1, CLU, LBP, C2, GPX3, HSP90AA1, LCAT, CFH, AHSG, LRG1, APOC1, PRDX2, HSPG2, VCAN, TUBB4B, B2M, IGFBP2, COL18A1, F12, IGFBP7, A1BG, CPN2, C1S, C3, HABP2, VNN1, HPR, FBLN1, APOH, VASN, APOC3, SERPINA6, SERPINF1, H2AC14, NUCB1, FBN1, TIMP1, IGFBP3, KIF5C, INHA, COL15A1, SERPINF2, SERPINE2, CPN1, C1R, CLSTN1, JCHAIN, IGFALS, HGFAC, ORM1, QSOX1, PEPD, COL4A2, CNDP1, SPARC, GPLD1, SERPINA1, SHBG, TPI1, AMBP, PROS1, ACP3, PLG, COMP, PZP, AGT, APOE, ACAN, ITIH2, RBP4, C5, ADIPOQ, APOF, OAF, F2, ORM2, BTD, CRTAC1, F11, PLTP, EFEMP1, KNG1, NRP1, C4BPB, TTR, CLEC3B, C1QB, MAN1A1, ERN1, FGB, APOA4, ACTG1, LPL, HBB, MMP2, F9, F10, CD44, ECM1, SCUBE1, NPTX2, FETUB, S100A9, BLK, C8B, C8A, LUM, APOB, TFRC, CETP, APMAP, CP, LYVE1, CFP, SEMA3F

Column: DataSheet3.xlsx-AMA_vs_YMA-Gene_Name
Genes (183): GAPDH, INHA, LUM, SHBG, PZP, MST1, KIF5C, F10, AGT, BLK, C1R, FCGR3B, CRTAC1, SERPINC1, ATRN, COL15A1, CLEC3B, A1BG, LAMB2, C2, QSOX1, HRG, FGA, CFHR1, ITIH3, ACTA1, C8A, EFEMP1, C4A, TUBB4B, C3, CFH, GC, A2M, CPB2, AHSG, HSPG2, SERPINA6, CD5L, ACP3, SERPINA1, GPX3, C7, APOH, C6, CP, LGALS1, PON1, HP, SERPIND1, FGB, SEMA3F, HGFAC, ORM2, APOA4, COMP, FN1, SERPINF1, TFRC, APOL1, RBP4, CFD, CFP, F9, IGFBP7, SERPINE1, PGLYRP2, KLKB1, HBB, SERPINA7, OAF, CETP, ITIH2, KNG1, BCHE, COL4A2, HPX, ACAN, VTN, PEPD, FBLN1, HBA1, C8G, ACTG1, C1S, TTR, LYVE1, F13B, ECM1, ADIPOQ, C1RL, MAN1A1, C1QB, LGALS3BP, INHBC, COL6A3, LCAT, F2, CPN2, APOC1, SPARC, F12, GSN, AZGP1, FGG, FETUB, C9, ERN1, IGFALS, S100A9, CD14, RARRES2, NPTX2, C8B, APOE, CNDP1, ORM1, FREM2, PROS1, MMP2, GPLD1, HPR, VASN, CLU, SERPINE2, C4BPA, PRDX2, NUCB1, CFI, SELL, VNN1, ANG, CFB, SERPINA5, BTD, SERPING1, PAM, TIMP1, APOF, TF, C4B, LRG1, LBP, TOR3A, AFM, SRGN, COL6A1, APOC3, ITIH4, SERPINA4, HYOU1, CD44, HABP2, SCUBE1, F11, THBS4, APOD, GGH, APOA2, AMBP, LPL, TNFAIP6, PROC, GSTA2, VCAN, PLG, SERPINA3, PLTP, FCN3, SERPINA10, IGFBP3, JCHAIN, TGFBI, APOM, ITIH1, SERPINF2, C5, APOB, APOA1, CPN1, B2M, COL18A1, APCS

Column: DataSheet3.xlsx-AMA-QZYSD_vs_AMA-Gene_Name
Genes (181): AMBP, VNN1, TIMP1, ACTA1, TTR, SERPINF1, FREM2, SELL, PLG, C4A, SERPINF2, CLU, CNDP1, ACAN, APOA2, KLKB1, JCHAIN, LCAT, ACP3, C4BPA, SERPINA4, SERPINA3, VCAN, CD14, APOA4, THBS4, PAM, SERPINC1, APOC3, PON1, ACTB, HPX, CD5L, ORM1, C1QB, C9, TUBB4B, COL6A1, PRDX2, AHSG, LPL, APOL1, NUCB1, MAN1A1, SHBG, F10, SPARC, ERN1, APOE, S100A9, A2M, PPBP, TFRC, QSOX1, LYVE1, CFHR1, HBB, AFM, APOH, AZGP1, FCGR3B, C8B, FGG, F11, F9, BLK, C1S, GGH, LGALS1, TOR3A, CRTAC1, GPX3, GPLD1, FGA, C5, BCHE, AGT, HABP2, PEPD, CPN2, CFH, ITIH3, HGFAC, COL18A1, CPB2, TGFBI, COL4A2, ITIH2, LBP, ITIH1, KNG1, TF, APOF, VASN, APOM, ABCA13, CFI, C6, HPR, CD44, APOB, HRG, SERPIND1, HP, SERPINA6, SRGN, APOD, C4B, IGFBP7, LUM, C7, ECM1, TSKU, IGFBP3, B2M, COL15A1, C1RL, GSN, SCUBE1, MMP2, C8G, EFEMP1, PGLYRP2, SERPINA1, FGB, APOA1, KIF5C, RARRES2, HSPG2, C1R, INHA, ACTG1, ATRN, C8A, COMP, C3, RBP4, GC, ITIH4, PLTP, FETUB, HBA1, PZP, SERPINA5, CFB, PROC, CLEC3B, LGALS3BP, CETP, SERPINE2, ANG, SERPINA10, NPTX2, F12, VTN, PROS1, CPN1, C2, SEMA3F, GAPDH, ORM2, MINPP1, SERPING1, TNFAIP6, CFP, LRG1, SERPINA7, F13B, FN1, OAF, BTD, FBLN1, IGFALS, CP, CFD, MST1, APOC1, APCS, A1BG, F2, ADIPOQ
